Paper: PMC6985442
Source: Rummagene, which extracts columns of genes from supplementary tables. Genes are given as human symbols even where the study used another organism, and not in the table's order.

Column: Data_Sheet_1.docx-1-Gene_Name
Caption: a study workflow schematic. Additionally, we applied the REMARK reporting recommendations for prognostic biomarkers (**Supplement Table 1**)  Click here for additional data file
Genes (8): ASRGL1 ESR1 EYA2 MSX1 RHEX SCGB2A1 SOX17 STX18

Column: fonc-09-01508.nxml--Unnamed_0
Caption: (Figures 3B,C). The AUC, sensitivity, and specificity of each mRNA marker are listed in **Table 7**  Performance of mRNA expression markers in predicting lymph node status in EECASRGL1RHEXSCGB2A1SOX17STX18Combined five mRNA signature
Genes (16): ASRGL1 BASP1 CFI ELP3 ESR1 EYA2 HOXB5 LRIG1 MSX1 NOXA1 RHEX SCGB2A1 SERINC2 SOX17 STX18 TMEM101

Column: fonc-09-01508.nxml--Marker
Genes (5): ASRGL1 RHEX SCGB2A1 SOX17 STX18
